Paper: PMC7033569
Source: Rummagene, which extracts columns of genes from supplementary tables. Genes are given as human symbols even where the study used another organism, and not in the table's order.

Column: Table_1.xlsx-ILF3-AS1_co-expression-Correlated_Gene
Caption: database predicted that there were various miRNA binding sites within the ILF3-AS1 transcript ( **Supplementary Table 1**)  REGRNA analysis, Starbase analysis, miR-29a targets analysis and ILF3-AS1 co-expression information  Click here for additional data file
Genes (758): A1BG, AAMDC, AARSD1, ABHD1, ABHD16B, ABHD8, ACBD4, ACD, ACOT13, ACTL10, ADAM10, ADGRE2, AGFG1, AKAP8L, ALAS1, ALKBH6, ANAPC16, ANKRD36, ANKRD49, ANKRD65, ANKS3, AP1G1, APAF1, APBB3, AQR, ARAP2, AREL1, ARHGEF33, ARL16, ARL5B, AS3MT, ASB16, ASCC3, ASXL2, ATOH8, ATP1B2, ATP2A2, ATP2B2, ATP6V1A, ATP6V1G2, ATRAID, AVL9, AVPR2, BABAM1, BARD1, BCAM, BCL7C, BEND5, BGLAP, BLTP2, BMAL2, BMP2K, BOLA1, BORCS8, BRD3OS, BRD4, BRSK1, C1GALT1C1L, CABCOCO1, CABP7, CACNA2D2, CACNB2, CACUL1, CAMTA1, CAND1, CAPRIN1, CARNMT1, CASTOR1, CAVIN3, CBY1, CCDC122, CCDC136, CCDC159, CCDC17, CCDC181, CCDC191, CCDC28B, CCDC30, CCDC74B, CCDC85A, CCDC92, CCL16, CCR10, CCS, CD274, CD2AP, CDCP1, CDHR3, CDIPT, CDK10, CDK11B, CDKN1C, CDKN2D, CDPF1, CENATAC, CENPT, CEP126, CEP68, CERS1, CERS6, CFAP52, CFDP1, CHST10, CHUK, CIRBP, CIRSR, CKB, CLCN3, CLDN11, CLDN5, CLDND2, CLEC3B, CLK2, CLTC, CNDP2, CNFN, CNNM4, CNOT9, CNPY4, CNR1, COA5, COLQ, COMMD1, COMMD6, CORO6, CORT, COX20, COX4I2, COX7A1, CPAMD8, CPE, CRTC1, CS, CSAD, CSNK1E, CSNK1G1, CST3, CUTA, CWC25, CWF19L2, CYFIP1, CYP20A1, CZIB, DCAF8, DCAKD, DENND1B, DGCR6L, DGKB, DGUOK, DHFR2, DHRS12, DIAPH1, DIP2B, DIPK1B, DLGAP3, DNAJB7, DNAJC17, DNAJC28, DNAJC3, DNAJC30, DNAJC4, DNLZ, DPM3, DPY19L1, DR1, DRD4, DSCAM, DTNA, DUSP28, DYNC2I1, DYNLRB1, DYNLT2, DYRK2, ECT2L, EDEM1, EEF1AKMT3, EFHD1, EGFL8, EHF, EID1, EID2, EID2B, EIF5B, ELAVL3, EMILIN3, EMX2, ENKD1, ENTPD7, EPM2AIP1, ERICH3, ERICH6, ERLIN1, ERMP1, ERO1A, ESF1, ESS2, EXOC6, EYA3, F2RL1, FAM178B, FAM181B, FAM186A, FAM199X, FAM228B, FAM229B, FAT1, FAXC, FBXL22, FBXO24, FCHO2, FDX2, FGF13, FGFBP3, FHIP1A, FKBP15, FLRT1, FLYWCH2, FMC1, FMN2, FNDC11, FNDC5, FOXD3, FRK, FRRS1, FRS3, FUZ, FXYD1, G3BP1, GABBR1, GAP43, GCN1, GDAP1L1, GDF9, GGPS1, GKAP1, GLI4, GLUD2, GNPNAT1, GPANK1, GPD2, GPR146, GPR62, GPR83, GPRASP1, GPS2, GRIA2, GSKIP, GSTA4, GTF2A1, GTF2H3, GTF2H5, GTF3C4, H2AJ, H4C11, H4C14, H4C16, HACD2, HCFC1R1, HDAC5, HDGFL3, HFM1, HIF1A, HINT2, HIRIP3, HK2, HMGCR, HMGXB3, HOXA2, HOXA3, HOXA4, HOXA5, HRC, HSD11B1L, HSD17B8, HSFX2, HSPA1L, HSPA4, HSPB9, HSPBAP1, HTRA2, HYKK, IDE, IGF2R, IGFBP7, IGSF5, INAFM1, INO80B, INSYN1, IPMK, ITGA2, JPH3, KAT8, KCNC1, KCNIP3, KCNMB3, KDM4D, KIF2A, KIF6, KLHDC1, KLHDC10, KLHL7, KRABD2, KRI1, KRT10, KRT222, KRTCAP2, L3MBTL1, LARP6, LARS2, LDLRAD2, LDOC1, LEKR1, LENG1, LIMA1, LIN37, LIN7B, LOC728392, LRBA, LRRC10B, LRRC23, LRRC4B, LRRC8B, LTBP3, LUC7L3, LY6G5B, LY6G5C, LYN, LYRM9, LYSMD1, LYSMD4, MAGEE1, MAGEF1, MAGI2, MAMSTR, MAN2A1, MANBA, MAP1LC3A, MARK1, MBLAC1, MBNL3, MC1R, MCMDC2, MCRIP1, MDP1, MEAF6, METAP1, METTL18, METTL22, METTL23, METTL25B, MGAT5, MICOS13, MIMS2, MLLT11, MMP24, MOB1A, MOB2, MOCS1, MORC4, MOSMO, MPHOSPH8, MPHOSPH9, MPL, MPLKIP, MPV17, MPV17L2, MPZ, MRPL24, MRPL34, MRPL53, MRPL57, MRPS21, MSANTD1, MSANTD2, MSH5, MTERF2, MTMR1, MUSTN1, MYO15A, MYO16, MYO5B, MYOZ3, NAA50, NAA80, NAALAD2, NALF1, NAT14, NCBP2AS2, NDC1, NDUFA13, NDUFA3, NDUFAF3, NDUFAF7, NDUFAF8, NDUFB1, NDUFB7, NEFM, NEIL1, NENF, NEURL2, NFKB1, NHLRC2, NIM1K, NIPA1, NIPA2, NIPAL1, NKAIN2, NKAP, NME3, NODAL, NOG, NOL12, NOVA1, NPIPB3, NPTXR, NRG2, NRIP2, NSMCE1, NSMCE3, NUDT7, NUP205, NUP98, NYAP1, ODAD1, ODAD3, ODAD4, OST4, OXLD1, PAAF1, PABPN1, PAFAH1B2, PARP4, PBXIP1, PCDHB5, PCP4, PCSK1N, PDE12, PDZD8, PFDN6, PGK1, PHF14, PHLDB3, PIANP, PIGM, PIK3CB, PIN1, PIN4, PITPNM1, PJVK, PKIG, PLA2G6, PLAC9, PLCD4, PLEKHA7, PLEKHB2, PLS1, PMM1, PNISR, PNP, POLG2, POLR2K, POLR3A, POLR3GL, POU2F1, PPA2, PPIG, PPIL6, PPOX, PPP1R14A, PPP1R3E, PPP4R2, PQBP1, PRAF2, PRDM4, PRG4, PRKACA, PROCA1, PRR3, PRRC1, PRRT1, PRRT3, PSMD4, PTBP2, PTBP3, PTMS, PTP4A3, PURA, PXMP4, QTRT1, RAB11B, RAB12, RAB13, RAB14, RAB27B, RAB2B, RAD23A, RAD51C, RAMP2, RAPGEF6, RASD2, RBM11, RBM12, RBM20, RBM4B, RBMX2, RBP1, RBP7, RC3H2, RCOR1, REM2, REX1BD, RGS9BP, RING1, RLN1, RNASEH2C, RND2, RNF19B, RNF5, ROM1, RP9, RPL13, RPL23, RPP21, RPRM, RPS19BP1, RREB1, RRM1, RSPRY1, RTL8A, RTL8C, RXRG, SACK1B, SACK1G, SAPCD1, SBSPON, SCAND1, SCNM1, SCRT1, SCX, SCYL2, SEC24A, SEC24D, SEC61A1, SEC62, SEL1L3, SELENOM, SEMA6C, SEPTIN4, SEPTIN5, SERINC5, SERP2, SETMAR, SFT2D2, SFT2D3, SFXN1, SGF29, SGPL1, SGPP2, SH3BGR, SH3RF1, SHLD1, SIRAL2, SIRT3, SLC24A5, SLC25A24, SLC25A27, SLC25A35, SLC25A40, SLC25A42, SLC30A1, SLC30A5, SLC30A6, SLC31A1, SLC35A3, SLC35F1, SLC35G5, SLC41A2, SLC45A1, SLC9A7, SLFNL1, SMDT1, SMIM10, SMIM10L2B, SMIM11, SMIM26, SMIM29, SMIM8, SNAPC5, SNCG, SNRPB2, SNTA1, SPACA6, SPATA25, SPDYA, SPDYE8, SPIN3, SPOP, SPRYD4, SPSB3, SPTLC2, SPTY2D1, SQOR, SRP14, SRPK3, SRRM5, SSBP3, STAC2, STRIP2, STT3B, SUPT4H1, SVBP, SWI5, SWSAP1, SYCE1L, SYF2, SYN1, SYNC, SYP, SYT2, TAF3, TAGLN3, TAS1R1, TBC1D17, TBCB, TBKBP1, TBX19, TCEA2, TCEAL1, TCEAL3, TCEAL4, TCF15, TCF7L1, TCTA, TEKT3, TERF2IP, TFRC, THAP3, THAP7, THAP8, THTPA, THYN1, TIGD1, TIGD7, TLCD5, TM9SF2, TMC2, TMED2, TMED5, TMED7, TMEM150A, TMEM178A, TMEM184C, TMEM205, TMEM230, TMEM233, TMEM240, TMEM35A, TMEM88, TMEM91, TMOD1, TMOD3, TMUB2, TNFRSF10A, TNPO1, TNPO3, TOMM7, TPPP3, TRAM1L1, TRIM14, TRIM45, TRIM52, TRIP12, TRIR, TRMT10B, TSNAXIP1, TSPYL2, TSPYL4, TTC14, TTC32, TTC39B, TTLL9, TTN, TTYH1, TUBG2, TYW2, U2AF1L4, UBA6, UBE2Z, UBE3C, UBL5, UBXN1, UHMK1, UNKL, UQCC5, USE1, USP21, USP27X, USP38, UTP15, VAMP2, VCF2, VMAC, VN1R1, VPS45, VPS72, VXN, WBP1, WBP4, WDFY1, WDR36, WDR5B, WDR83, WDR83OS, WDR88, WNT6, WWOX, XPA, XPNPEP1, YJU2B, YPEL1, YPEL3, ZBED11, ZBED8, ZBTB22, ZC3H13, ZCCHC12, ZCRB1, ZDHHC20, ZDHHC5, ZMAT5, ZNF133, ZNF154, ZNF177, ZNF19, ZNF208, ZNF257, ZNF32, ZNF34, ZNF345, ZNF358, ZNF362, ZNF414, ZNF444, ZNF446, ZNF517, ZNF554, ZNF580, ZNF688, ZNF691, ZNF771, ZNF785, ZNF800, ZNF830, ZNF846, ZNF875, ZRSR2, ZSCAN18, ZSWIM7

Column: Table_1.xlsx-miR-29a_targets_analysis-geneName
Genes (1467): AAR2, ABCB6, ABCE1, ABHD15, ABHD4, ABHD5, ABI1, ABL1, ACTR10, ACTR5, ACVR2A, ACVR2B, ADA, ADAM10, ADAM12, ADAM19, ADAM8, ADAM9, ADAMTS6, ADAMTS7, AEN, AFF4, AGFG1, AGGF1, AGO1, AGO3, AGPS, AHNAK, AHR, AIMP2, AJUBA, AKAP13, AKAP19, AKAP5, AKT3, ALG6, AMER1, AMFR, AMMECR1, AMMECR1L, AMOT, ANKFY1, ANKRD10, ANKRD13B, ANKRD13C, ANKRD40, ANKRD49, ANKRD52, ANP32E, ANXA2, ANXA5, AOPEP, AP1G1, AP1S1, AP3M1, AP3M2, AP4E1, APC, APOO, AQP11, ARF5, ARFGAP3, ARFGEF2, ARFRP1, ARHGEF10, ARHGEF19, ARK2C, ARK2N, ARL13B, ARL4C, ARMC8, ARMCX5, ARNT, ARPC2, ARPC5, ARPP19, ARRDC3, ARRDC4, ARSB, ARVCF, ASAP2, ASCC1, ASH1L, ASIC1, ASPH, ASXL2, ATAD2B, ATG2B, ATG9A, ATP11A, ATP11B, ATP11C, ATP1B1, ATP2A2, ATP2B1, ATP2B4, ATP5MC1, ATP5MC3, ATP6V1A, ATP7A, ATRN, ATXN1, ATXN1L, ATXN3, AUNIP, B3GNT5, B4GALT6, BABAM2, BACH2, BAIAP2, BAK1, BANP, BASP1, BAX, BBX, BCL11A, BCL11B, BCL2L2, BCL7A, BCL9L, BCORL1, BIRC2, BKGD, BLMH, BLTP2, BLTP3A, BMF, BMP1, BNIP2, BRD3, BRD4, BRMS1L, BROX, BRWD1, BRWD3, BSDC1, BSG, BTBD10, BTBD7, BTF3L4, BTG1, BTG2, BTLA, BZW1, C12orf76, C1QTNF6, C1orf21, C1orf74, C21orf91, C2orf68, C5orf15, C5orf24, C9orf72, CA2, CACFD1, CALCB, CALM3, CALU, CAMK1D, CAMK2D, CAMSAP2, CAND1, CANX, CAPN7, CAPRIN1, CAPRIN2, CARMIL1, CARNMT1, CASP2, CASP7, CASP8, CASZ1, CAV2, CBFB, CBX1, CBX2, CBX3, CBX5, CBX6, CCAR1, CCDC117, CCDC138, CCN5, CCNA2, CCND2, CCNF, CCNI2, CCNJ, CCNL2, CCNT2, CCNY, CCNYL1, CCSAP, CCSER1, CCSER2, CCT2, CD164, CD276, CD55, CD80, CD81, CDADC1, CDC23, CDC37L1, CDC42, CDC42BPA, CDC42SE1, CDC42SE2, CDC7, CDCA4, CDK12, CDK13, CDK16, CDK2, CDK6, CDKN2A, CDYL, CECR2, CELF1, CELF2, CENPK, CEP68, CEP85L, CEP97, CFL2, CHCHD7, CHD6, CHIC2, CHMP4B, CHMP6, CHMP7, CHSY1, CHTF8, CHURC1, CIDEC, CLDN1, CLEC2D, CLHC1, CLK2, CMPK1, CMYA5, CNN3, CNOT12, CNOT6, COL15A1, COL19A1, COL1A1, COL25A1, COL2A1, COL3A1, COL4A1, COL4A2, COL4A3, COL4A4, COL4A5, COL5A1, COL5A2, COL7A1, COMMD2, COMMD5, COPS5, CORO6, CPEB3, CPM, CPNE8, CPS1, CPSF7, CPT2, CREB5, CREG1, CREM, CRISPLD1, CRKL, CRMP1, CRTC3, CS, CSDE1, CSGALNACT2, CSNK1E, CSRNP2, CSTF3, CTC1, CTDSP2, CTDSPL2, CTNNBIP1, CTNND1, CTPS1, CTSB, CTSO, CUEDC1, CUTC, CUX1, CYB561D1, CYB5R1, CYBRD1, CYCS, DAAM2, DAB1, DAB2IP, DAG1, DAZL, DBT, DCAF12, DCAF17, DCAF5, DCAF7, DCP2, DCTN5, DCUN1D4, DDAH1, DDX21, DDX3X, DDX3Y, DDX46, DDX5, DDX52, DDX6, DEDD, DEF8, DENND1B, DENND3, DENND5B, DENND6A, DEPDC1, DGKD, DGKH, DHTKD1, DHX30, DIABLO, DICER1, DIO2, DIP2B, DIP2C, DIRAS1, DIXDC1, DKK3, DLD, DLST, DLX5, DMKN, DMXL1, DNAJB11, DNAJB2, DNAJC8, DNM1L, DNM3, DNMT3A, DNMT3B, DOCK10, DOK4, DOLPP1, DOP1A, DOT1L, DPYSL5, DSC2, DSG2, DTX4, DUSP2, DUSP22, DVL3, DYM, DYNLT1, E2F1, E2F7, ECE1, EDARADD, EDC3, EDNRB, EED, EEIG2, EFEMP1, EFNA5, EFTUD2, EIF2S1, EIF2S2, EIF3J, EIF4E, EIF4E2, EIF5AL1, ELF2, ELK1, ELL2, ELN, ELOVL4, ELOVL5, ELP4, EMG1, EML4, EML5, EMP1, EMP2, EMSY, ENAH, ENPP2, ENTPD7, EP300, EPB41L4B, EPC1, EPHA2, EPHA3, EPHA7, EPS15, ERBIN, ERC1, ERCC6, ERI2, ERLIN2, ERP44, ETV4, EXOC8, EXOSC10, EZH2, F11R, FAAP100, FAM120AOS, FAM13B, FAM168B, FAM193B, FAM217B, FAM241A, FAM3C, FAM76B, FANCD2, FBN1, FBRS, FBXL18, FBXL20, FBXO28, FBXO34, FBXO41, FBXO45, FBXW2, FBXW7, FCHO1, FEM1A, FEM1B, FERMT2, FERRY3, FGF2, FGF7, FKBP1A, FLNB, FMNL2, FNDC3B, FNTA, FOXJ2, FOXN2, FOXO3, FOXO4, FOXP2, FOXRED1, FRAS1, FRAT2, FREM2, FRMD6, FRS2, FSAF1, FSD1L, FSTL1, FUT8, FYN, FZD5, GAB1, GAB2, GALNT10, GALNT2, GALNT4, GAPVD1, GARRE1, GDA, GGA1, GGA2, GGCT, GID8, GINS1, GJC1, GLI2, GLIS2, GLO1, GLRX3, GMFB, GNA13, GNAI1, GNB4, GNG12, GNS, GOLGA7, GOLM2, GOPC, GPAM, GPATCH2, GPATCH3, GPCPD1, GPI, GPN1, GPR37, GPX1, GPX7, GRB7, GRIP1, GRK2, GRPEL2, GSK3B, GSKIP, GTF3C1, GTPBP2, GXYLT2, H3-3B, HACD1, HACD3, HAPLN3, HAPSTR1, HAS3, HASPIN, HBEGF, HBP1, HCFC2, HDAC4, HDGF, HDIP1, HECTD2, HECTD4, HELZ, HERC3, HES2, HINT3, HIP1, HIPK1, HLA-G, HMBOX1, HMGCR, HMGCS1, HMGN3, HNRNPD, HNRNPF, HNRNPH2, HNRNPH3, HNRNPUL1, HOOK3, HORMAD1, HOXA10, HOXC13, HRH1, HS2ST1, HS3ST3B1, HSP90AB1, HSPG2, HTATIP2, HYCC2, ID1, ID3, IFFO2, IFI30, IGF2BP1, IKZF4, IL10RB, IL1RAP, IMPDH1, ING3, INO80D, INPP5A, INPPL1, INSIG1, IP6K1, IQCJ-SCHIP1, IREB2, IRF2BP2, ISG20L2, ISL1, ITGA11, ITGA6, ITGB5, ITPRID2, JADE1, JARID2, JAZF1, JMY, JOSD1, JPH1, JPT1, JUN, KANSL2, KBTBD8, KCNN4, KCTD1, KCTD15, KCTD20, KCTD3, KCTD5, KDM2A, KDM4B, KDM5A, KDM5B, KDM5C, KDM5D, KDM6B, KHDC4, KIAA1549, KIF1B, KIF21A, KIF23, KIF26A, KIF3B, KIF5A, KIF5B, KIFC2, KIRREL1, KLF11, KLF12, KLF13, KLF2, KLF3, KLF4, KLHDC10, KLHDC3, KLHL15, KLHL25, KLHL28, KLHL30, KLHL42, KLHL8, KMT5A, KMT5B, KMT5C, KPNA4, KPNB1, KRT80, LAMC1, LAMP2, LAMTOR1, LAMTOR3, LANCL1, LARP4, LARP4B, LASP1, LCORL, LDAF1, LDLRAP1, LGALS8, LIF, LIFR, LIMS1, LIN7C, LITAF, LLPH, LMLN, LMNB1, LNPEP, LOX, LOXL2, LPL, LRATD2, LRCH2, LRIG1, LRP10, LRP6, LRRC58, LRRC59, LRRC8D, LSM11, LSM14B, LTBR, LUC7L2, LUZP1, LY6G5B, LYRM1, LYSMD1, LYSMD3, MACROH2A1, MACROH2A2, MAFB, MAFG, MAGEB1, MAL2, MAMLD1, MAP2K4, MAP2K6, MAP4K4, MAPK1IP1L, MAPK9, MAPRE1, MAPRE2, MARK3, MARVELD1, MAST4, MAT2A, MATCAP1, MATCAP2, MAU2, MAZ, MBTD1, MCCC2, MCL1, MCMBP, MCTP2, MDM2, MED13L, MED26, MEST, METAP1, METAP2, MEX3B, MFAP3, MFSD1, MGA, MGAT4A, MICB, MIDEAS, MIER3, MIGA1, MKLN1, MLF1, MLLT11, MLX, MLXIP, MMP2, MOB1B, MOB4, MOCS2, MORF4L1, MORF4L2, MPZL1, MRPL17, MRPL37, MSANTD3, MSANTD4, MSH2, MSL1, MTBP, MTG1, MTHFD1L, MTM1, MTMR2, MTMR4, MTPAP, MTSS2, MTURN, MTX3, MUC1, MXD1, MXI1, MYBL2, MYCN, MYL6, MYO1D, MYORG, N4BP2L1, NAA40, NAA60, NADK2, NAMPT, NANP, NAP1L5, NASP, NAT1, NAV1, NAV2, NCKAP5, NCKAP5L, NCOA3, NCOA4, NDRG4, NDST1, NDUFS6, NECAP1, NEDD4L, NEDD9, NEGR1, NEMP1, NF2, NFAT5, NFATC2IP, NFATC3, NFIA, NFIB, NFIX, NID1, NID2, NINL, NIPBL, NIPSNAP3A, NKIRAS2, NKRF, NKTR, NLK, NLRX1, NMI, NOL4L, NOTCH2, NPM3, NPR3, NR2C2AP, NR3C1, NRAS, NRBP1, NREP, NSD1, NSUN3, NUB1, NUBPL, NUCKS1, NUDCD1, NUFIP2, NUP160, NUP43, NUP98, ONECUT2, OSBP, OSBPL11, OSBPL6, OSTC, OTUB2, OTUD1, OTUD4, OTULIN, OVOL2, OXNAD1, OXR1, OXSR1, P2RY1, P3H1, PAFAH1B1, PAFAH1B2, PAG1, PAIP2, PAN2, PAPOLG, PARG, PARP10, PATZ1, PCDHA1, PCDHA10, PCDHA11, PCDHA12, PCDHA13, PCDHA2, PCDHA3, PCDHA4, PCDHA5, PCDHA6, PCDHA7, PCDHA8, PCDHA9, PCDHAC1, PCDHAC2, PCGF3, PCLAF, PCMTD2, PCNP, PDCD10, PDCL, PDE7B, PDGFB, PDGFC, PDGFRB, PDHX, PDIA5, PDIK1L, PDK4, PDPN, PEAK1, PEG10, PER3, PEX5, PFKP, PFN2, PGAP2, PGM2, PGS1, PHACTR2, PHETA2, PHF10, PHF14, PHF5A, PHLDB3, PHTF2, PI15, PI4KA, PIAS4, PICALM, PIGG, PIGO, PIGS, PIK3R1, PIK3R3, PIKFYVE, PITPNA, PITPNM2, PITPNM3, PKD1, PKNOX1, PLAG1, PLEKHA1, PLEKHA5, PLEKHF2, PLEKHG3, PLSCR3, PLXNA1, PMP22, PNPLA8, PNRC1, POGLUT2, POLE3, POLI, POLL, POLR1D, POLR2G, POLR3A, POPDC1, POU2F1, PPARGC1A, PPIC, PPIF, PPIP5K2, PPM1D, PPM1E, PPP1CC, PPP1R12A, PPP1R13B, PPP1R14C, PPP1R15B, PPP2CA, PPP4R1, PPP4R3B, PPP6C, PPT1, PRDM1, PRDM11, PRKAB2, PRKAR1A, PRKCI, PRKRA, PROSER1, PRPS1, PRR14L, PRR3, PRRC2C, PRRG1, PSMA2, PSMD11, PSMD12, PSMD7, PSME4, PTBP2, PTBP3, PTEN, PTHLH, PTP4A1, PTPDC1, PTPN1, PTPRD, PTPRJ, PTPRK, PTX3, PUDP, PURA, PURG, PUS7, PXDN, PXYLP1, QKI, R3HDM4, RAB10, RAB11FIP1, RAB12, RAB14, RAB27A, RAB30, RAB31, RAB36, RAB3GAP1, RAB40C, RAB6A, RABGGTB, RAC2, RAD1, RAD21, RALA, RALGPS1, RAP1B, RAPH1, RASSF5, RASSF8, RBM10, RBM25, RBMX, RCC2, RCOR1, RDX, RERE, REST, RETREG3, REV3L, RFLNB, RFX7, RFXAP, RGPD4, RGPD5, RGPD6, RGS1, RGS16, RHBDD1, RHOBTB1, RHOT1, RHPN2, RIC1, RICTOR, RIMKLB, RIMS3, RIOK3, RIT1, RLF, RLIM, RMND5A, RNASEL, RND3, RNF122, RNF138, RNF144B, RNF169, RNF19A, RNMT, ROBO1, ROBO2, RORA, RPIA, RPL22, RPL9, RPS15A, RPS27A, RPS6KA3, RRAGA, RREB1, RRM1, RSRC2, RTL6, RTN3, RUNX1, RUNX1T1, RUNX2, RWDD2B, RYBP, S100A16, S100PBP, SALL1, SAMD4A, SAMTOR, SAP30L, SARM1, SBF2, SBNO1, SBSPON, SCAF11, SCAF4, SCAI, SCAMP5, SCHIP1, SCMH1, SCML1, SCML2, SCNM1, SCYL2, SDC2, SEC11A, SEC23A, SEC23IP, SEC24D, SEC31A, SEC63, SEMA6A, SENP1, SEPSECS, SERBP1, SERF2, SERINC3, SERINC5, SERPINB9, SERPINH1, SERTAD4, SESN1, SESTD1, SET, SETD5, SETDB1, SETDB2, SFPQ, SFXN3, SGK1, SGMS2, SH3BGRL2, SH3D19, SH3GL3, SH3GLB1, SH3PXD2A, SH3PXD2B, SH3RF3, SHPRH, SIKE1, SIPA1L2, SIRT1, SIX4, SKI, SLC12A8, SLC16A1, SLC16A14, SLC19A1, SLC19A2, SLC25A13, SLC25A15, SLC25A22, SLC25A30, SLC25A37, SLC25A44, SLC26A11, SLC29A2, SLC2A3, SLC30A3, SLC30A9, SLC31A1, SLC35A1, SLC35B2, SLC35B3, SLC36A1, SLC37A1, SLC39A10, SLC39A13, SLC39A7, SLC39A9, SLC43A2, SLC4A7, SLC6A8, SLC71A2, SLC7A6, SLK, SMAD6, SMARCA2, SMARCC1, SMC1A, SMC2, SMIM12, SMOC1, SMS, SNIP1, SNN, SNRK, SNTB2, SNX11, SNX4, SOCS1, SOCS5, SOCS7, SON, SOWAHC, SOX12, SOX4, SP1, SPARC, SPAST, SPDL1, SPEN, SPIN4, SPNS1, SPPL2B, SPRY1, SPRY4, SPRYD3, SPTAN1, SPTBN1, SPTLC2, SPTY2D1, SREK1, SRSF11, SRSF2, SRSF7, SRXN1, SS18L1, ST6GALNAC3, STAG2, STAM, STC2, STIM2, STK26, STK32B, STK35, STK38L, STK39, STMP1, STRN, STRN4, STX16, STX17, STX1A, SUB1, SUN1, SUPT5H, SVIL, SWAP70, SYDE2, SYNCRIP, SYNE1, SYNGR1, SYNPR, SYPL2, SYT9, TAB1, TAB2, TACC1, TAF11, TAF5, TANC1, TARBP2, TATDN2, TBC1D31, TBC1D7, TBCCD1, TBCEL, TCEAL4, TCF4, TCFL5, TDG, TENT5A, TET1, TET2, TET3, TFAM, TFAP2C, TFEB, TFG, TFRC, TGFB2, TGIF2, TGOLN2, THAP2, THAP6, THUMPD3, TIAM1, TICRR, TIGD5, TIGD7, TIMCC, TIMELESS, TIMM17A, TIMM8B, TIPRL, TLE3, TLL1, TMBIM6, TMC7, TMED9, TMEFF1, TMEM117, TMEM141, TMEM168, TMEM183A, TMEM201, TMEM248, TMEM250, TMEM254, TMEM259, TMEM33, TMEM38B, TMEM45A, TMEM53, TMEM63B, TMEM64, TMEM65, TMOD3, TMPRSS3, TMSB15B, TMTC3, TMX3, TNFAIP1, TNFAIP3, TNFRSF10B, TNFRSF1A, TNFSF11, TNRC18, TNRC6B, TNS3, TOE1, TOMM20, TOMM7, TOP1, TOPORS, TP53INP1, TP53INP2, TPM1, TRA2B, TRAF1, TRAF4, TRAF5, TRAFD1, TRAK2, TRAM2, TRIAP1, TRIB2, TRIM16, TRIM24, TRIM37, TRIM44, TRIM56, TRIP13, TSC22D3, TSEN2, TSN, TSPAN14, TSPAN4, TSPAN9, TTC17, TTC21B, TTC9, TTYH3, TUBB2A, TUBD1, TUBGCP4, TXLNG, TXNDC16, TXNRD1, TYMS, U2SURP, UACA, UBA3, UBE2G1, UBE2H, UBE2K, UBE2Q1, UBE2Z, UBE4A, UBE4B, UBFD1, UBN2, UBTD1, UBTD2, UBTF, UCK2, ULBP2, UNK, URM1, USF2, USF3, USP14, USP15, USP31, USP34, USP37, USP42, USP6NL, UVRAG, VANGL1, VASH2, VCL, VCPKMT, VEGFA, VHL, VIPAS39, VPS13C, VPS16, VPS25, VPS36, VPS37C, VTA1, VWA5A, WAC, WARS1, WASF1, WASF2, WBP1L, WDFY1, WDR26, WDR33, WDR36, WDR41, WDR6, WDR7, WDR81, WFDC3, WHR1, WWTR1, XIAP, XK, XPNPEP1, XPO4, XPO5, YBX3, YME1L1, YOD1, YPEL2, YRDC, YTHDF3, YWHAE, YY1, YY1AP1, ZBTB10, ZBTB34, ZBTB40, ZBTB41, ZBTB43, ZBTB46, ZBTB47, ZBTB5, ZBTB8A, ZC3H4, ZCCHC17, ZCCHC2, ZDHHC14, ZDHHC16, ZDHHC17, ZDHHC21, ZDHHC5, ZER1, ZFAND5, ZFHX4, ZFP36, ZFP36L1, ZFP90, ZFP91, ZFR, ZFX, ZFYVE26, ZHX1, ZHX3, ZIC5, ZKSCAN1, ZKSCAN3, ZKSCAN4, ZMIZ1, ZMYM2, ZNF134, ZNF160, ZNF230, ZNF24, ZNF251, ZNF28, ZNF282, ZNF302, ZNF320, ZNF326, ZNF346, ZNF362, ZNF382, ZNF385B, ZNF45, ZNF468, ZNF469, ZNF512B, ZNF518B, ZNF519, ZNF525, ZNF548, ZNF609, ZNF614, ZNF639, ZNF701, ZNF704, ZNF761, ZNF765, ZNF776, ZNF791, ZNF813, ZNF90, ZSCAN22, ZSCAN25, ZSCAN9, ZSWIM5, ZSWIM6, ZYG11A, ZYG11B
